Gene lists read by software from the paper's tables and supplementary files (Rummagene). Names were converted to human gene symbols, whatever the organism studied; row order is not kept.

Genes (29): APLP2 BDNF BMAL1 CCK CDK5 CLU CNR1 COX7B DRD1 GABRA5 HTR2A HTR5A HTRA2 HTT MAOB MAPT NDUFB5 NFKB1 NPY NRG1 PARK7 PER3 PVALB RELN RGS4 SOD2 SST UCHL1 VCP
Column: v1.xml-Table_1-Direction_of_change_in_DISEASE

Paper: PMC3034779
